Paper: PMC12204348
Source: Rummagene, which extracts columns of genes from supplementary tables. Genes are given as human symbols even where the study used another organism, and not in the table's order.

Column: nihpp-rs6775534v1.nxml-Table_2-Gene
Genes (32): ADCY2, ANXA1, B3GNT7, CAV1, CCN2, CD24, CDH6, COL5A2, COL8A1, CPE, CRIPTO, DUSP6, EPCAM, GREB1L, HAPLN1, HLA-A, IGFBP3, L1TD1, NANOG, PLK2, PMEL, POSTN, PRTG, SERPINE1, SFRP2, SPP1, TGFBI, USP44, VIM, VSNL1, WLS, ZSCAN10

Column: nihpp-rs6775534v1.nxml-Table_4-Gene
Genes (20): BST2, COL1A1, COL3A1, CXCL8, EEF1A1, IFI27, IFI6, IGF2, ISG15, LGALS1, MT2A, RPL3, RPS12, RPS3A, RPS6, S100A6, SAT1, TMSB10, TPM1, TPT1
